Paper: PMC12182350
Source: Rummagene, which extracts columns of genes from supplementary tables. Genes are given as human symbols even where the study used another organism, and not in the table's order.

Column: mmc1.pdf-0-Unnamed_0
Genes (5): DCSTAMP PDK4 PRKCE RAB6B RIMS4

Column: mmc1.pdf-0-SLC9B2
Genes (10): ACP5 AGT BTK DPP4 HPX NCF1 PPP1R1A RAB6B SLC7A4 TST

Column: mmc1.pdf-2-Gene
Genes (14): AGER AHR CLEC12A EDNRA EDNRB EIF2AK3 FFAR1 GHSR NR1H2 NR1H3 PTH1R RBP2 STRA6 TLR4

Column: mmc1.pdf-2-Gene_1
Genes (11): LDLR LRP1 LRP1B LRP2 LRP4 LRP5 LRP8 NPY1R NPY2R NPY5R VLDLR
